Paper: PMC3563247
Gene lists read by software from the paper's tables and supplementary files (Rummagene). Names were converted to human gene symbols, whatever the organism studied; row order is not kept.

Column: v1.xml-Table_1-Oncogenes
Genes (23): TERT, BCL2, XIAP, BIRC5, BIRC3, BCL2L14, MDM2, MDM4, MOS, CCNE1, BCL2L1, CCNA1, CCND2, NRAS, CDK6, BCL6, BCAR3, AKT1, NAIP, PTPN1, CDK4, CCND3, AURKA
